Paper: PMC7403890 (part 1 of 2)
Gene lists read by software from the paper's tables and supplementary files (Rummagene). Names were converted to human gene symbols, whatever the organism studied; row order is not kept.

Column: mmc6.xlsx-Sheet1-Table_S5_Top_20_marker_genes_for_all_17_clusters_Related_to_Figure_3
Genes (19): AZU1, LYZ, PRTN3, MNDA, MS4A3, MS4A6A, CTSG, RNASE6, RNASE3, CST7, S100A8, RETN, TREM1, HOMER3, CSTA, S100A9, SAMHD1, ELANE, SERPINB10

Column: mmc6.xlsx-Sheet1-Unnamed_1
Genes (16): NEU4, INHBA, CACNA2D4, JDP2, IL10, ZCCHC12, KRT17, MAP1LC3B2, TNFRSF18, PHLDA1, DIRAS3, TPSAB1, S100A16, RHOV, CCNA1, LCN6

Column: mmc6.xlsx-Sheet1-Unnamed_2
Genes (16): PHLDA2, SPESP1, RGS16, CD96, PDGFA, DPEP3, SPAG6, CLEC2A, SPAG17, IGFBP4, CCL25, IER3, ID3, JPH4, CRABP1, TCEA3

Column: mmc6.xlsx-Sheet1-Unnamed_3
Genes (18): EGR3, HPGD, NR4A3, MAFF, CXCL8, DPEP3, NR4A1, MS4A2, STXBP6, NEDD9, FCER1A, SPP1, TMEM88, CDH4, ARC, SPESP1, CXCL3, TPSB2

Column: mmc6.xlsx-Sheet1-Unnamed_4
Genes (19): MME, CCR7, JCHAIN, MYZAP, LTB, ARHGEF10, BMP2, CXCL10, RASD1, DOK2, SPON1, LGMN, PACSIN1, CD3D, CCL4, IL23A, RSPH4A, LCK, ACY3

Column: mmc6.xlsx-Sheet1-Unnamed_5
Genes (16): PRSS2, TMEM8B, SCN3A, CD22, PRCD, CLNK, RASD1, CCR7, TNFSF8, S100A16, GPR171, RHOU, TMEM273, CCL4L2, CYGB, FCMR

Column: mmc6.xlsx-Sheet1-Unnamed_6
Genes (17): FCMR, SCN3A, LY86, ST18, MACROD2, DNTT, MNDA, SULF2, GRK5, BLNK, CSGALNACT1, KLRB1, CLEC14A, CD3D, PACSIN1, NPTX2, CD24

Column: mmc6.xlsx-Sheet1-Unnamed_7
Genes (19): CAMK1, ARHGAP6, CLC, LTBP1, SPX, PPBP, MS4A2, PF4, GLYATL2, GP9, LCN2, DHRS9, CPB1, HDC, STXBP6, CLEC1B, CMTM5, LAT, ITGA2B

Column: mmc6.xlsx-Sheet1-Unnamed_8
Genes (18): DNAJC6, CNRIP1, SLC25A21, P2RX5, CSF2RB, MICAL2, TAFA2, DNAAF3, CCL23, NUP62CL, HDC, DHRS9, KCNJ12, TPSB2, PNMT, GJA1, STXBP6, CRYM

Column: mmc6.xlsx-Sheet1-Unnamed_9
Genes (18): SERPINB10, MPO, CPA3, KCNE5, MS4A3, PRTN3, RNASE2, CLEC12A, CTSG, RNASE3, UGT3A2, HAL, IGLL1, CEBPE, SUCNR1, CEBPD, ELANE, AZU1

Column: mmc6.xlsx-Sheet1-Unnamed_10
Genes (19): NETO2, SNORC, DPYSL3, ELAVL4, AR, AXL, RNF175, LOXL4, NOVA1, TMEM176A, FAM171A1, PFN2, PCOLCE2, THSD7A, CFD, TPSB2, JAG1, GJA1, TMEM176B

Column: mmc6.xlsx-Sheet1-Unnamed_11
Genes (18): CYP4F2, AK5, SLC1A3, ABHD12B, BHLHE41, SLITRK4, GJA1, GPC6, ANKRD65, CCL3, KCNE3, GPR171, PIK3R3, F13A1, PTPN20, DSC2, ASCL2, CST7

Column: mmc6.xlsx-Sheet1-Unnamed_12
Genes (12): NLGN1, FGF13, C6orf141, FREM1, TMEM45A, SPINK4, SACK1A, DDX43, LAMA5, MCOLN2, CDH9, PIEZO2

Column: mmc6.xlsx-Sheet1-Unnamed_13
Genes (19): LAMA5, ALPP, IL2RA, RNF212, PTPN5, CD4, WDR86, UBOX5, TCL1A, CDA, VWF, SLC27A6, CPLX1, GAS2, PRSS23, COL9A3, NFIB, RASSF6, PNMA8B

Column: mmc6.xlsx-Sheet1-Unnamed_14
Genes (18): CCDC184, CEP15, TCEAL2, SLC1A6, ST6GAL2, PHLDB2, RASSF9, ABI3BP, KLF5, PERP, CXCL12, EPB41L3, TCEAL7, PCDH17, SYT5, FAM133A, CDH7, SHISA2

Column: mmc6.xlsx-Sheet1-Unnamed_15
Genes (20): CENPA, BUB1B, NUF2, HMMR, ASPM, MS4A4A, GTSE1, PIF1, BUB1, CIT, NUSAP1, UBE2C, NEK2, FBXO43, TOP2A, CEP55, PIMREG, PSRC1, KIF20A, KIFC1

Column: mmc6.xlsx-Sheet1-Unnamed_16
Genes (18): HBM, A4GALT, CA1, HBG2, AHSP, ATP1B2, KRT13, FAM178B, S100A3, ALAS2, PKLR, CTSE, NMU, HBG1, HBB, HBA1, GYPA, PLPP4

Column: mmc7.xlsx-Sheet1-Table_S6_Up-regulated_genes_FDR_0_05_Fold_change_1_5_in_CMML-1_or_CMML-2_patient_stem_cells_with_respect_to_each_other_Related_to_Figure_5
Genes (736): VPS72, TAMM41, DPPA4, TXNDC17, MRPS26, SNX10, PRSS23, MYL9, RASSF6, SSBP1, A4GALT, IGLL1, CCS, NOP16, CYREN, CHN2, GLOD4, ALPP, PDCD2L, GTF2H2, TSFM, MRPS23, PUS1, PRDX3, NOC3L, ZNF300, RPP25, CPLX1, NFIB, GRWD1, NIFK, CCDC71, CCL23, TMED1, C11orf68, OMA1, SDHAF3, MRPS17, CERCAM, WDR12, SAMHD1, CAAP1, ZNF804A, CALM2, MRPL35, COA4, DDI2, DLC1, LACTB2, DKC1, APOC1, SHD, MRPL41, FAM117A, PTGES2, ENOSF1, FAM86B1, BAZ1B, TARS2, KRIT1, EMC2, NECAB1, SPOUT1, RRP1, RNLS, APOL4, PTRH2, ABCC4, CST7, PPIL1, TMEM223, TRMT112, FZD3, PLK1, CRYBB2, RBM28, BET1, PDCD11, CSF2RB, EBNA1BP2, PPIE, CPOX, HSPG2, MRPL13, RSBN1L, PAAF1, SMIM10, MAT2B, CLDN10, MGST1, PSMG3, APOE, MESP1, HMBS, COA1, PRSS57, DSN1, UQCC2, DDX11, LEPR, DNAJC13, FANCF, AK5, FDX2, BCAT2, GPSM2, DLK1, ANKLE1, EPDR1, MRPS6, TIMMDC1, PFKM, AP1AR, BEX1, HES6, UCHL3, DCAF13, ALG8, TNFRSF1A, CSTA, COA3, PSMB5, PMS1, HGH1, SPOCK3, MTRES1, BLVRB, TBL2, NIF3L1, HLTF, MCOLN2, NOVA1, MLEC, L3HYPDH, GADD45GIP1, SMARCA1, KANK1, SLC2A13, C22orf15, IARS1, DNPH1, AHSP, DTD2, CR1, SS18L2, RUVBL1, MS4A6A, SLC39A4, AZU1, NRG4, TDP1, TRMT10C, MALSU1, MCM3, PLAG1, SIL1, NFE2, MRPL39, PRKG1, NDUFAF4, SPC25, SPRYD4, ANAPC13, MACIR, THNSL1, GSPT1, MAGOHB, MYH10, GOPC, FCER1A, PDHB, PBX1, MEST, RNF34, MRTO4, BEND6, ATPSCKMT, MSTO1, GRPEL1, CRLS1, PSPH, RNASE2, COQ3, RPP25L, NFE2L3, FASTKD4, KCNE3, PHF14, PLOD2, NME6, NICOL1, GEMIN7, MIPEP, UBOX5, MRPL12, PPA2, LIMCH1, CDK1, TRIP6, PCCB, TIMM10, GLRX2, GPATCH4, MIS18A, NUF2, GART, MIB1, SPG11, CCNB1, ZMYND8, GCDH, FHIT, HOMER2, KCNN4, AFDN, UBE2V2, IL1B, COQ8A, KCNE5, MARCKS, ZC3HC1, RIOK2, EXOSC5, USP48, GGCT, MRPS12, TIPE2, HDC, CFH, PLD6, NME1, ARV1, RIOX1, MCM7, ZNF512, SLFN13, DEGS2, HBB, ECHDC3, TRMT5, SMIM8, LYAR, ISOC2, HBA1, CASP2, SMKR1, TFAP4, MT1F, GMPR, CFD, ACTL6A, DYNLL1, CCDC42, DEMA1, HYAL2, ACSM3, MRPS14, CCZ1B, DNAAF5, FUNDC1, SMIM15, CCNA2, TMEM218, TMPRSS9, NUP37, MRPS33, CEP152, ZHX1, DEPTOR, MPHOSPH10, C1GALT1C1, SNRNP40, FABP5, PSMA3, DDX55, TMEM216, MTAP, ENAH, FSAF1, CCDC152, RIPOR3, ZKSCAN1, DNAJC12, KCNK5, HSD3B7, SHQ1, CFAP298, GCSH, MRPL36, NAA38, PRKG2, RFC4, SEC24D, BRIX1, FPGT, MRPL17, TMEM102, H4C3, DNAJA3, LIMA1, SYPL1, NR2C2AP, PUS7, NDUFAB1, ITGB3BP, GNL3, NUDCD3, CES4A, GAR1, FH, LXN, HNMT, REC8, MRFAP1L1, BPHL, ALOX15B, DSC2, SLC25A19, MTFR2, EXOSC7, NTMT1, SPTSSA, TMEM98, RPL39L, SMIM1, AIMP2, POLD2, TCEAL2, PCNA, C14orf119, MTRFR, MRPL50, DEPDC1B, CEP41, VKORC1L1, CDCA3, UBE2T, NOM1, MICOS10, FAM133A, FARSA, MESD, SDF2L1, PGM5, MRPS18B, GOLPH3L, SRI, COPB2, PNMT, CDH7, DPH6, RPA2, TSR1, SAXO6, KLHL23, BOD1, FANCL, ATP7B, BOLA1, PRTN3, TSGA10IP, SDAD1, PIGU, KNOP1, PYCR3, MGAT2, FECH, SLC29A1, SLC16A9, MIX23, RCC1L, ATP1B1, SRPK2, DNAAF3, PRR15, MRPL46, CYTL1, KIT, TTC1, MRPL4, PSMG1, GEMIN4, HILPDA, GTF2I, ARMC1, ZNF502, GATA1, MYCT1, FAM241A, CHPT1, CARD9, PRMT6, FEN1, TVP23A, HAL, PDIA4, COQ2, GEMIN6, OSGEPL1, UACA, CCNE1, PHF23, DDX56, CHCHD1, TSEN2, MRPL27, MRPL24, COPRS, MYC, SDHD, NUDCD1, TRAPPC2L, METTL2A, SACK1A, EIF3B, UNG, NDUFB6, LSM6, POMC, ARPC1A, DENND10, CPVL, EIF5B, SH3BP5L, SLC1A6, NSUN5, MTIF3, LRR1, PPIA, RLN2, MRPS34, TFR2, ZSCAN9, KCNJ12, YDJC, COQ5, UQCC3, FREM1, CHCHD10, AP5Z1, PAK1IP1, CPB1, NMU, STAR, SPINK4, PRRC1, SUCNR1, ATP5MF, MINPP1, FGF7, NAA20, MAP3K13, CDC6, ZNF835, PLAGL1, CSF3R, LSM5, POLR1G, GEMIN5, KCNH2, CCDC51, ZNHIT2, PIGF, PDZK1IP1, TGDS, LYZ, ZNF577, MCM6, RCCD1, TIMM21, TADA2A, CPA3, XXYLT1, CHCHD7, TIMP3, STXBP5, TAFA2, IMP3, MRPS28, RPS26, SGO2, TMEM203, EPS8L1, ABHD10, EXTL2, FAM216A, HDDC3, AMT, TRIP11, MRPL18, RBM4B, MT1X, NOL8, JKAMP, CPT2, CRYGD, WDR86, VAMP8, SUOX, HSPE1, PGRMC2, MRPL19, DPY30, MYL4, SELENOM, GEMIN2, SMIM30, GALK1, PLXDC2, KRTCAP3, C1QBP, CEBPD, MRM2, POLR3K, PRKDC, EIF2B3, SGK3, RMI2, FAM178B, BUB1, HSPB1, DNAJC17, UBE2C, H2AC25, ATP6V0E1, S100A8, TMEM121, GPT2, C1orf216, ADGRG6, ATG4C, GATM, PFAS, GPR12, KDM4A, UMPS, DHODH, BMPR1B, QDPR, TRMT13, ALDH9A1, GYPE, STON2, PUS7L, POLR1H, ECE2, SVOPL, DCLRE1B, MTLN, GTF2A1, IMMP2L, KHDRBS2, LSM10, ZNF638, MPV17, ZSCAN21, LOX, POP7, RAB32, NIT2, MRM1, RPA3, POLR2J3, BUB1B, SLC40A1, CPED1, PTCD1, ALDH3B1, EIF4EBP1, RETN, CBY1, HMGCL, EMG1, EEF1E1, H2AZ2, GATA2, BDH2, MRPL20, TSPOAP1, HBQ1, NOP56, OPN3, EIF2S1, DLL3, CSTF2, DHX33, VDAC3, HBD, MAK16, FAHD1, RFESD, SRM, NUP42, ZFYVE21, RARS1, TP53RK, CASP3, IGSF10, TMEM177, THNSL2, PUM3, VWF, CHCHD4, NDUFV3, ZKSCAN4, FKBP11, LEO1, TMEM186, C15orf61, NME8, MRPL15, SELPLG, CRYM, GYPB, WDR3, CSE1L, C17orf58, MRPL16, PPAN, CYP4V2, ALDH4A1, ARMH4, COQ9, HPDL, DTD1, UTP6, MFAP1, HBA2, SYCP2, CETN3, TIMM8A, ICAM4, CHST13, KIF22, ZNF714, GPN3, DHRS9, ORC5, BKGD, RPE, FBP1, TMEM205, HMGN5, CGREF1, PAPSS1, KLF1, NFIA, MLLT3, EXOSC8, CBX3, SH3GL3, SLC16A1, FUCA1, SOX15, BLVRA, SERPINB10, PTAFR, METTL13, INTU, PRIMPOL, SRSF7, CEBPE, C9orf40, ELANE, CHORDC1, MRPL14, PDGFD, MS4A3, EXOSC2, AAMP, CLEC12A, BMP2K, RNASE6, NUP62CL, CTSG, CNRIP1, CKS1B, MNMIP1, CPTP, SRPRB, NDUFB2, HSPH1, SYT1, EEF2KMT, COMMD10, HSPA1A, LAPTM4B, POLD3, ZEB2, ISCA2, GLRB, PHLDB2, SAMD13, ABCC5, PIK3R3, MAT2A, TIMM8B, MPO, CNIH4, ZNF883, ELP6, RNASE3, PGAP4, ATP23, HYAL3, NAPEPLD, TOP2A, CISD1, ARL4A, SNUPN, CCNB2, NDN, CTDSPL, UROD, MPLKIP, AHSA1, MSRB2, POLE2, GTF2H2C, SUMF2, HPF1, TMEM67, NECTIN1, ZNF555, SUPT16H, HIBCH, CCT6A, ALDH1B1, SURF6, SLC35A1, DCPS, REXO2, PPP1R9A, SLC39A3, RNASEH2C, RHOBTB3

Column: mmc7.xlsx-Sheet1-Unnamed_4
Genes (686): ARL4C, IL17RA, YPEL5, ARG2, NRIP3, NECTIN2, SLC2A3, UBC, S100A16, CALCOCO2, BCL3, HSBP1L1, SLA2, BATF, CCL3L3, DUOX1, MYZAP, TP53INP2, MAP3K8, PLCG1, CFL2, PLAUR, MUC12, MAFF, TMEM217, FXYD6, SLC26A2, BCL2L14, S100A10, SMAGP, STK32B, NACA2, CXCL10, CCL5, TNFRSF10B, JCAD, SPAG6, PRDM1, TTC28, ID2, NFKBIZ, SPRY2, IRS2, SH3TC1, CRIP2, COBLL1, CD72, REG4, APOBEC3H, TNFRSF10C, TPSB2, SSTR2, FOSL1, LEAP2, KLF13, TSLP, HAPSTR1, SNAI1, RAB31, CISH, DPYSL3, PLEKHM1, CDH2, ATG4D, ELAVL4, KRT17, CCR7, ARHGEF10, IRF8, GCH1, MTARC2, SLC44A1, SLC2A5, PHF1, SMAD3, CYGB, OASL, PTGER4, CASP10, ZFP57, B3GNT7, ZFP36L1, EFNB1, BCL6, PARP8, HS3ST1, CD6, NPTX2, CD93, CGAS, NEGR1, RNF125, LGMN, DEPP1, GNMT, ST18, VNN1, IFI44, GADD45A, SPESP1, CNN3, PTPRE, CHRDL1, ZNF331, LILRB3, POMZP3, SOCS3, KCNK17, TNFAIP2, N4BP3, TNFRSF18, MAD1L1, SKIL, FURIN, CEBPB, MAP1LC3B2, TSPAN7, MACROH2A2, IRF1, NFKB1, IL10RA, SLC16A2, GATD3, SDK2, ADA2, NR4A3, TIGAR, GBP1, ZNF684, B3GNT5, SFXN3, ARMH1, FOSL2, GBP2, DGKA, SYAP1, ATF7IP2, NFKB2, HAMP, ACSL1, RETREG1, VNN2, MACROD2, SEC14L1, BTG1, SPON2, ARC, MDFI, LAX1, CD79A, SAT1, SH3RF1, RELB, OSER1, SRGAP2B, OSBPL10, ITGB2, C3orf62, ZNF460, FBXO33, FOXO1, NPM2, RSPH4A, H2AC6, FARP1, FRMD8, MREG, SH2B3, FLT3, CXCL8, PIM2, KCNK12, CLK1, CROCC, ALAS1, PGBDF, DNMBP, SCPEP1, FAM229A, RASSF5, RIPK2, INPP4B, KDM6B, MXD1, SEC24A, TMEM51, LPAR2, EPHB6, PFKFB3, NEIL1, IL2RG, PDK1, DHRS3, SETBP1, NFIL3, GPRC5C, PRSS21, ITGAM, APBB1, TNFRSF10D, MXD3, IQGAP1, DHCR24, ZC3H12A, ZBTB10, PTX3, XAF1, LY86, TNFRSF4, ISG15, CD69, SYTL3, IL4R, RHOU, HIC1, JPH4, TMEM176A, ITPR3, PXDN, RGS2, NEU4, GIMAP6, BHLHE40, RAMP2, GAS7, NLRP1, APOL6, RPS6KA2, RELL1, NEDD9, SNN, PTMS, TMEM156, CDH4, KCNMB1, ETV7, IL1RAP, RASA2, SCN1B, ID3, BCL2A1, SH2D3A, ADAP1, NRXN2, CCN2, PRX, ATP13A2, TPSAB1, ZNF101, CCND1, TAMALIN, OAS3, H2AC12, APOA1, BTG3, GADD45B, IL6ST, C11orf96, USP38, TP53I11, SH3BP1, LRRFIP1, UBASH3B, CXCR4, IL10, PDE4B, IRGM, IFIT5, TCN2, MED26, ZAP70, SPRED2, PHLDA1, RHOH, SEC61A2, RCBTB2, RHOB, SDC4, NHERF2, VASH1, DPEP3, MSMP, GSN, DAPK2, MIDN, RND1, ZFP36, FAM171A1, SPOCK2, HCST, TENT5C, NFKBIA, SERTAD1, PACSIN1, NAMPT, THY1, EMP3, ARHGEF7, INAFM2, JMJD6, BIK, LITAF, INHBA, TNFSF9, PRR7, COL5A1, TMEM204, DIRAS3, TMSB15A, NFKBIE, ADAMTS10, PATL1, PDGFA, TPM4, CYTIP, ARAP2, CNOT1, GPA33, TICAM1, STAT1, CCDC3, PMAIP1, IER3, MVD, BBC3, ZBTB43, CNMD, KLC2, ZMAT3, IER2, SHFL, CLEC14A, FRMD4A, NR4A1, MALL, LILRB2, LPAR6, ARID5A, DMKN, CCNA1, ZCCHC2, YME1L1, IL12RB1, GBP4, ZFY, NLRP3, HIF1A, CLEC9A, NCF2, STARD4, CCNL1, PPP1R3B, MIDEAS, PRSS2, NR4A2, MARK4, CXCL3, HLX, IFIT2, ABHD17C, PPM1D, PTPN14, DNAJB2, CERS4, BLNK, CASZ1, SERPINB9, ARID4B, TP53INP1, RHOV, PTGS2, SLC30A1, MAML2, ENPP4, ITGAX, CEP112, SPRY1, PLK3, SPON1, PSME4, CD9, DDIT4, CCDC50, STX11, TMEM273, JCHAIN, ST3GAL5, SPMIP7, CEACAM21, EVL, ARL5B, KLF10, TCEA3, DNTT, TMEM272, HPGD, ACY3, LGALS1, TRIB2, ZNF532, OPTN, CD3D, EZR, LILRA2, SPP1, STK17A, STAC3, ATP10A, TCAF2, GPRIN3, DUSP5, UGCG, IRF9, TFPI, FGFR1, LAG3, CRHBP, CACNA2D4, GNA13, SH2D1A, SLC43A2, TENT4B, LCK, TOX, CCL4L2, SPAG17, FBXO32, BACC1, IDI1, SESN2, ANXA2R, HBEGF, EMP2, RSAD2, MASTL, AFF3, CD48, LRRC4C, INSL3, TNFRSF1B, KLF9, SNX9, ICAM1, STK17B, BAG3, RILPL2, TNFRSF21, MFAP2, USF1, GNA15, CMPK2, CDKN2D, PDE9A, PIM1, CLEC2B, SPAG1, KIF17, BCAM, IGFBP4, U2AF1L4, HAPLN3, VPREB1, SEMA7A, GTSF1, CRABP1, RGS16, H2AC8, PHLDA2, SAMD4A, TNFRSF12A, SLC7A5, KLF2, CIMAP1B, CPNE7, REL, IER5, ADGRE5, EGR3, RAPGEF3, RUNX3, TNNI2, ITPRIP, PRCD, PELI1, TRAF4, RGS1, CXorf65, PRKD2, TNFAIP3, FAM43A, TTC39C, CD83, MAP1LC3B, HOOK1, IFIT3, JDP2, CCND3, MOB3B, MTSS1, PLK2, RASD1, ADAM8, ALDH1A1, MAP3K3, HCK, MX1, IER5L, SOCS1, TBC1D10A, MICALL1, PPP1R16B, H4C8, IRGQ, LRG1, NFKBID, ISG20, RAPGEF6, SLC25A51, NFKBIB, LSR, LGALS3BP, GFOD1, SOD2, MGAT4A, H2BC21, DOK2, RBM38, TSC22D3, RAB27B, NCALD, AR, GBP5, IL23A, INTS6, PPP1R15A, VMP1, DPF1, HECA, PIK3C2B, CXCL1, IFI44L, IFIH1, CSRNP1, ROR2, CRIM1, ATF3, C19orf33, BASP1, OAS2, JAML, CEP85L, METRNL, NINJ1, MEF2A, A1BG, NUDT14, BMF, THAP2, KLF7, PTPN1, UBE2E2, CD96, PTPRD, NCOA7, H1-2, NDST2, ETNK2, SLC38A1, PLPP1, LRRC7, FAM241B, CSGALNACT2, DUSP2, JUNB, ICOSLG, GBP7, GADD45G, TRIM22, EGLN1, MXRA7, MALT1, PLEC, SLC67A1, SSH2, JUN, SRGAP2, CD99, HYPK, RNF175, ZBTB21, NKG7, ATP6V1G2, SACS, IFIT1, HOPX, CCL25, TTYH1, FBLN5, HEXIM1, UBALD2, PER1, SETD7, IFITM10, HDAC5, ZNF90, CDYL2, RAB11FIP4, TNFSF10, WHAMM, CDKN1A, LCN6, SARDH, PIK3IP1, ADGRE2, USP18, SMIM3, PHACTR1, RAB24, CLNK, LRP12, ETS1, MAMDC2, GHRL, CD22, ETV3, GABARAPL1, PIGA, ARMCX4, CYTH1, HELB, CYTH4, ALOX5AP, USP36, ID1, CD24, LY96, RAB20, HELZ2, ITGB7, SPATA13, RNF11, HES1, COL6A2, SECTM1, H2BC5, LTB, CLEC7A, CTHRC1, HAVCR2, FCMR, IFITM1, SGK1, SH3BP5, ZNF503, TOB1, GPC3, PIM3, IRF7, LDLR, IKZF1, DRAM1, TYMP, CAMK2D, ADM, CKAP4, BTG2, CXCL2, IL11RA, SLC35E1, WDR49, BIRC3, LATS2, SKI, WIPI1, MILR1, CRIP1, SH3BP2, SPHK1, CBX4, BIRC2, IRF2BPL, CD180, AREG, PFN2, NAV1, ARHGEF37

Column: mmc4.xlsx-Sheet1-Unnamed_1
Genes (63): BIRC3, IDI1, KLF4, H3C10, TIPARP, H2AC8, H1-0, SEC62, HLA-DQB1, PBXIP1, CRHBP, HOPX, BST2, SPINK2, ATP8B4, CD52, H2BC21, GBP2, H2BC5, GATA3, CYBRD1, PLS3, CD37, MECOM, ARG2, FOSB, GASK1B, HSPB1, IDS, INPP4B, IL6ST, MLLT3, PRKCH, GUCY1B1, GIMAP6, ROBO4, NRIP1, PDGFD, HOXB3, H2BC12, CEBPB, HLA-E, PPM1F, H3C4, LIMCH1, TRIM8, RAPGEF2, H1-2, MMRN1, KLF2, COX6B1, SPTBN1, CLEC2B, H2AC18, HLF, NPR3, PGM5, TFPI, MPL, TNFSF10, RBPMS, GUCY1A1, HLA-DQA1

Column: mmc4.xlsx-Sheet1-Unnamed_3
Genes (54): NR4A3, TPSAB1, S100A8, PF4, ASAP2, LRP2BP, ENPP3, PPP1R8, AKAP12, BACE2, KNG1, ALOX5AP, LTC4S, CXCR4, PLD1, SLC18A2, THBS1, NMT2, BCO2, SERPINE3, ZNF214, TPSD1, ITGB8, CD274, CD63, SLC4A8, PRG2, HIPK2, CSF2RB, H2AC25, SLC45A3, S100A9, LY6K, MS4A2, ABCC1, EPX, TPSB2, LMO4, RASGRP3, MRAS, TPCN1, HPGD, ALOX5, KCNJ14, HDC, ATP5PO, NTRK1, ANGPT2, LTBP1, CLC, GATA2, TTC27, CKAP4, ATP10D

Column: mmc4.xlsx-Sheet1-Unnamed_4
Genes (69): SLC25A15, APOE, TFRC, PLEKHA7, PNPO, CD36, LMNA, SERPINB6, RHAG, HOOK1, SMIM10, MPC2, UROD, APOC1, MIMS2, SMIM24, TGM2, ACTG1, UBXN10, AHSP, SLC25A21, TMEM14C, CA2, NFIA, SCPEP1, EPB42, CYBA, ELOVL6, TPM4, PSMB9, GRTP1, STRADB, REXO2, HBS1L, EPOR, PKLR, MYC, FECH, ANK1, SMIM1, UBAC1, TFR2, CNMD, CDH1, SPTA1, VIM, BLVRB, KLF1, SELENBP1, CELF2, PNMT, ALAD, KCNH2, FAM89A, ATP5IF1, CD74, TMOD1, FAM178B, ADD2, AKR1C1, CA1, KEL, CSF1, PLIN2, EPCAM, RFESD, HBQ1, CNRIP1, CAST

Column: mmc4.xlsx-Sheet1-Unnamed_5
Genes (68): PRKCQ, GATA2, PTGS1, SERF2, RIPOR3, NPR3, FCER1A, GNAS, DAD1, GP1BB, MPL, SYNGR1, TESPA1, MYCT1, RSU1, GMPR, GCSAML, ZBTB16, RTN3, CARHSP1, AOAH, PITPNM2, IFITM2, MPP1, PLOD2, ST8SIA6, TUBB, MEIS1, RSRC1, PBX1, ATP6V0A2, TIMP3, SERPINB1, DTD1, MINPP1, PLXDC2, CTNNBL1, FREM1, DEPTOR, MFNG, ST6GAL2, RNASEH2B, CD47, NFE2, GUCY1B1, CCDC175, RAP1B, ANGPT1, SEMA3C, CYTL1, RNF130, SERPINB6, IGLL1, LIMS1, SOD2, PGAP4, GPR141, ABCC4, HEMGN, SLC40A1, MPIG6B, LAPTM4B, ARHGAP22, IL1B, INPP4B, PDLIM1, ZNF385D, HPGDS

Column: mmc4.xlsx-Sheet1-Unnamed_6
Genes (58): PLD4, FCER1G, IRF8, SIGLEC6, NFE2, CIB2, NGFR, TUBA1B, LSP1, SULF2, HMGB2, PCED1B, NIBAN3, SCN9A, LILRA4, SRP14, PTPRE, TGFBI, CYTH4, MKI67, HMGN2, SLAMF7, ALOX5AP, KCTD5, ADAM19, LGALS1, JAML, C12orf75, BLNK, HERPUD1, CCDC50, LGMN, TNFRSF21, CD300C, RUBCNL, CYBB, MPEG1, STMN1, IRF7, CST3, MYL12A, RNASE6, LIME1, TNNI2, PLAC8, UGCG, PTPRS, CDKN3, SEL1L3, IGF2R, AHNAK2, IL3RA, HS3ST1, ASF1B, TBC1D8, SCT, SHD, TCF4

Column: mmc4.xlsx-Sheet1-Unnamed_7
Genes (67): KIAA0930, RPL36, CFD, SERPINB10, PRSS57, RPS23, RPL27A, SPARC, RPL35, VAMP5, PRAM1, SLC2A5, RNASE3, TSPOAP1, RPL37, LPO, SPI1, RPS29, PABPC1, B4GALT5, RNASE2, KBTBD11, CEBPA, RPS16, CSF3R, RPL35A, RAB32, MPO, RPL9, LYST, TNFSF13B, KCNE5, CLMB, RPL11, RPS12, RPS8, RPL37A, RPS4X, RPS13, NAP1L1, RPLP2, ATP8B4, ANKRD18A, MCAT, RPL10A, CSTA, C1QTNF4, HSPB1, RPL38, RPS24, MGST1, RPL23, RPL7A, RPL6, RPL29, RPL28, FOSL2, APLP2, MEF2D, SERPINB8, FUT4, RPLP0, CEBPD, F13A1, RPS21, IL6R, MNDA

Column: mmc4.xlsx-Sheet1-Unnamed_8
Genes (200): RTP4, EREG, NFKBIA, TNFSF9, ABCA1, BST2, IL2RB, STAB1, IL1R1, PSEN1, ATP2A2, SPHK1, BTG2, MARCO, AXL, CXCL6, SCN1B, SELL, MMP14, IL10RA, CXCR6, TLR1, KIF1B, EMP3, LY6E, LAMP3, CD69, IL1B, C5AR1, IL10, TAPBP, IL18R1, IRF7, NLRP3, MSR1, TACR3, CMKLR1, HAS2, DCBLD2, GABBR1, CXCL11, OPRK1, KLF6, PLAUR, TNFSF10, MEP1A, SGMS2, GCH1, CD40, SLC31A2, IL15, LIF, CD82, MYC, P2RX4, NAMPT, OSM, CCL7, GPC3, KCNMB2, ROS1, PTGER4, CCRL2, CXCL9, HBEGF, TPBG, IL6, OLR1, NDP, ADORA2B, EIF2AK2, PDE4B, GNA15, CD70, CSF1, RASGRP1, SELENOS, CCL22, RELA, ACVR1B, FFAR2, CCL2, SLAMF1, SLC31A1, IFNAR1, LDLR, AQP9, PTPRE, CXCL8, TACR1, CCL20, GP1BA, ICOSLG, SLC28A2, NFKB1, ADRM1, CDKN1A, ITGA5, ATP2C1, ICAM4, MXD1, PVR, NOD2, IL4R, ABI1, RAF1, SLC4A4, SCARF1, LPAR1, CD48, IRF1, RIPK2, AHR, NMI, ADM, PTAFR, ITGB8, C3AR1, ACVR2A, SERPINE1, GNAI3, NMUR1, PTGIR, CSF3, GPR183, LTA, EDN1, MET, RGS1, TNFAIP6, CHST2, HPN, CLEC5A, VIP, LCK, LYN, CD55, ATP2B1, LCP2, FPR1, IFITM1, TNFRSF1B, CCL24, TNFSF15, SELE, TNFRSF9, SRI, CCR7, TLR2, PTGER2, IL18, CCL17, INHBA, SLC7A2, SLC1A2, IL18RAP, RNF144B, TIMP1, NPFFR2, CYBB, IL1A, CCL5, FZD5, P2RY2, CD14, CX3CL1, PIK3R5, IL12B, MEFV, CALCRL, PCDH7, PROK2, TLR3, CSF3R, F3, SLC7A1, ITGB3, KCNA3, RGS16, BDKRB1, P2RX7, BEST1, SEMA4D, CXCL10, IL15RA, KCNJ2, GPR132, HIF1A, IL7R, IFNGR2, ADGRE1, EBI3, RHOG, HRH1, APLNR, SLC11A2, ICAM1, PDPN, IRAK2, OSMR

Column: mmc4.xlsx-Sheet1-Unnamed_9
Genes (86): HMOX1, IL6ST, IL2RG, IFNGR2, CXCL13, ITGB3, REG1A, CBL, PDGFC, IL1B, TNFRSF12A, PLA2G2A, MYD88, CCL7, CD38, TLR2, CSF2RB, HAX1, IRF9, PIK3R5, JUN, CD44, IL18R1, ACVRL1, IL6, SOCS3, STAT1, CSF3R, CD9, PTPN1, STAM2, SOCS1, STAT3, CSF2RA, CXCL3, IL4R, TNFRSF1A, CRLF2, IL9R, TNFRSF1B, IL1R1, CXCL1, CXCL9, IL17RB, IRF1, IL13RA1, PF4, FAS, INHBE, BAK1, STAT2, TYK2, IL10RB, DNTT, TNF, IL12RB1, PTPN2, CCR1, IFNGR1, EBI3, TNFRSF21, CD36, IL15RA, IL1R2, LTB, OSMR, CNTFR, ACVR1B, IL2RA, CXCL11, IFNAR1, CD14, ITGA4, IL17RA, IL7, LEPR, CSF2, PTPN11, CXCL10, A2M, TGFB1, PIM1, GRB2, MAP3K8, CSF1, IL3RA

Column: mmc4.xlsx-Sheet1-Unnamed_10
Genes (200): CENPM, CHEK1, KPNA2, SNRPB, PRIM2, MMS22L, SRSF2, POLD2, PPP1R8, ORC6, NAP1L1, KIF22, PDS5B, HMGA1, PTTG1, CIT, UBE2T, DSCC1, HMGB3, MCM6, CDC20, ANP32E, CCNE1, NUP107, PSIP1, KIF4A, H2AX, SPC25, H2AZ1, ASF1B, BARD1, DCTPP1, CDCA3, NCAPD2, CDKN1B, CDCA8, RFC2, GINS4, SMC6, TP53, CDK1, PPM1D, CDKN2A, E2F8, BIRC5, PRDX4, LIG1, CCP110, TUBG1, DUT, MCM4, CHEK2, BUB1B, PCNA, CDKN2C, NAA38, TRIP13, RAN, MYC, PSMC3IP, KIF2C, RPA2, POLD1, XPO1, TACC3, PRPS1, POLE, USP1, FASTKD4, MCM7, TMPO, EIF2S1, CKS2, HNRNPD, SPC24, CKS1B, LMNB1, DCLRE1B, ING3, DEPDC1, TRA2B, SUV39H1, DIAPH3, CDC25A, CDKN3, TFRC, MKI67, HUS1, MTHFD2, RPA1, EZH2, NUDT21, SPAG5, HELLS, NOP56, TCF19, CBX5, MELK, MCM3, POLA2, POP7, CNOT9, NME1, ZW10, MSH2, RANBP1, NUP153, KIF18B, RAD21, POLE4, RAD51C, TK1, RPA3, AURKA, RAD1, SMC1A, MAD2L1, ESPL1, GINS3, PAN2, AURKB, PHF5A, EXOSC8, RNASEH2A, CSE1L, NUP205, SYNCRIP, DEK, RRM2, TUBB, NBN, NOLC1, LYAR, RBBP7, PLK4, RAD51AP1, BRCA1, STMN1, MXD3, PRKDC, CDKN1A, ATAD2, MCM5, DLGAP5, MYBL2, GSPT1, RAD50, UBE2S, XRCC6, NASP, RFC1, IPO7, PNN, UBR7, SHMT1, RFC3, CDC25B, SLBP, UNG, DONSON, LBR, PAICS, TIPIN, LUC7L3, MLH1, POLD3, HMGB2, SMC3, CDK4, DNMT1, TIMELESS, PA2G4, RACGAP1, WEE1, DDX39A, JPT1, PLK1, PMS2, TOP2A, MCM2, HMMR, SMC4, EED, CCNB2, MRE11, BRMS1L, GINS1, STAG1, CTPS1, CTCF, SRSF1, ASF1A, DCK, BRCA2, WDR90, SSRP1, ORC2, AK2, ILF3, CENPE
